Paper: PMC10987601
Gene lists read by software from the paper's tables and supplementary files (Rummagene). Names were converted to human gene symbols, whatever the organism studied; row order is not kept.

Column: 44320_2024_25_MOESM1_ESM.xlsx-SuppTab1_TPP_hits-TPP_hit
Genes (75): ALAS1 ALDH1A3 ANLN ARSA ASPM AURKA BLZF1 BUB1B CCN2 CCNA2 CCNB1 CCNB2 CCND1 CD47 CDCA5 CDK1 CDK2 CENPE CENPF CHEK2 CKAP2 COL6A1 COL8A1 CPA4 DHX37 DKK1 DLGAP5 DNMT1 DYSF ECT2 ESPL1 GMNN HMMR IGFBP3 KIF11 KIF23 KIFC1 LRP5 MAB21L4 MX1 NDRG1 NUSAP1 OAS1 PARP1 PARP2 PDCD4 PLK1 POLD1 POLD2 POLR1D PPM1L PRC1 PRR11 PTTG1 RACGAP1 RNF146 RRN3 SACK1D SAMHD1 SERPINB7 SHCBP1 SMTN SOX9 TACC3 TEX10 TK1 TNFSF18 TPX2 TTF2 UBE2S VSNL1 WDHD1 WWTR1 ZMAT3 ZNF503

Column: 44320_2024_25_MOESM2_ESM.xlsx-SuppTab2_Kinase_enrichment-Kinase
Genes (30): AKT1 AKT2 ATM ATR BUB1 CAMK2G CDK1 CDK10 CDK11B CDK13 CDK17 CDK18 CDK19 CDK2 CDK20 CDK3 CDK5 CDK8 DYRK3 GKN2 PKD2 PLK2 PLK3 PRKAA1 PRKAB2 PRKAG1 PRKAG2 PRKAG3 PRKD2 VRK1

Column: 44320_2024_25_MOESM3_ESM.xlsx-SuppTab3_TF_enrichment-TF
Genes (30): AR CEBPA CLOCK EBF1 EPAS1 ESR1 FOS FOSL2 FOXA1 FOXM1 FOXO1 GATA2 GATA3 HNF4A IRF1 MITF NFIC NFKB1 RELA RUNX1 RUNX2 SOX2 SPI1 STAT1 STAT2 STAT3 TAL1 TEAD1 TEAD4 TFAP2C

Column: 44320_2024_25_MOESM5_ESM.xlsx-SuppTab5_TPP_phopshorylation-TPP_hit
Genes (34): ANLN ASPM BUB1B CDCA5 CDK1 CENPF CHEK2 CKAP2 DLGAP5 DNMT1 ECT2 ESPL1 KIF11 KIF23 NDRG1 PARP1 PARP2 PDCD4 POLR1D PRC1 PRR11 RACGAP1 RRN3 SACK1D SAMHD1 SHCBP1 SMTN SOX9 TACC3 TEX10 TPX2 TTF2 WDHD1 WWTR1

Column: 44320_2024_25_MOESM6_ESM.xlsx-SuppTab6_network_clusters-with_TPP
Genes (108): AKT1 AKT2 ATM ATR AURKA BRCA1 BUB1B CAMK2G CCNA2 CCNB1 CCNB2 CDK1 CDK2 CDK20 CDK3 CDK5 CDK8 CEBPA CEBPD CHEK2 CITED2 CKAP2 CLOCK CREBBP DNMT1 EBF1 EP300 EPAS1 ESPL1 ESR1 ETV1 FOS FOSL2 FOXA1 FOXM1 FOXO1 FOXP3 GATA2 GATA3 HES1 HNF4A HSF2 ID3 IRF1 IRF8 KDM1A KIF11 LCK LIN9 LTBR MAPK1 MAPK14 MAPK3 MBD3 MEF2C MEIS1 MITF MX1 NFATC2 NFIC NUSAP1 OAS1 PARP1 PAX3 PDCD4 PLK1 PLK3 POU5F1 PRC1 PRKAA1 PTTG1 RARB RBPJ RELA RNF11 RRN3 RUNX1 RUNX1T1 RUNX2 SAMHD1 SMAD1 SMAD7 SNAI1 SOX2 SOX9 SPI1 SRC STAT1 STAT2 STAT3 STAT5B TAL1 TCF7L1 TEAD1 TEAD4 TFAP2C TK1 TNFRSF11A TNFSF18 TP63 UBB UBE2I WT1 WWTR1 YBX1 YY1 ZBTB16 ZNF148

Column: 44320_2024_25_MOESM6_ESM.xlsx-SuppTab6_network_clusters-without_TPP
Genes (114): ABL1 AKT1 AKT2 AR ATM ATR BAMBI BRCA1 BUB1 CAMK2G CAMKK2 CCNA2 CDK1 CDK10 CDK11B CDK18 CDK19 CDK2 CDK20 CDK3 CDK5 CDK7 CDK8 CEBPA CITED2 CLOCK CREBBP CSF2 CXCR4 DYRK3 EBF1 EBI3 EP300 EPAS1 ESR1 ETV6 FBXW7 FKBP1A FOS FOSL2 FOXA1 FOXM1 FOXN3 FOXO1 GATA2 GATA3 GFI1 GKN2 GLI2 HDAC1 HNF4A HRAS HSF2 INHBA IRF1 ITGAM JAK2 LCK MAPK1 MAPK3 MDM2 MEN1 MITF NAB2 NFIC NFKB1 NOTCH1 PIAS1 PIAS3 PIN1 PKD2 PLK1 PLK2 PLK3 PML POU5F1 PPP2CA PRKAA1 PRKAB1 PRKAB2 PRKAG1 PRKAG2 PRKAG3 PRKCE PRKD1 PRKD2 RBM24 RELA RPS6KA2 RPS6KB1 RUNX1 RUNX1T1 RUNX2 SFN SMAD1 SMAD7 SMURF1 SOX2 SPI1 STAT2 STAT3 STUB1 TAL1 TEAD1 TEAD4 TFAP2C TGFBR1 TP63 VRK1 WBP2 YAP1 YY1 ZBTB16 ZBTB7A
